Paper: PMC4678573
Gene lists read by software from the paper's tables and supplementary files (Rummagene). Names were converted to human gene symbols, whatever the organism studied; row order is not kept.

Column: 40246_2015_Article_55.nxml--Gene
Caption: presentations. Pathogenic variants were confirmed in six patients. The identified CHD7 (two patients), SHH, TCF**4**  Pathogenic variants identified and the respective patients’ associated clinical featuresCHD7MECP2SHHTCF4TSC2
Genes (5): TCF4 TSC2 SHH MECP2 CHD7
